Source: Rummagene, which extracts columns of genes from supplementary tables. Genes are given as human symbols even where the study used another organism, and not in the table's order.

Genes (206): ABCD3, ADIPOQ, ANGEL2, AREL1, ARHGAP12, ASB4, ATP6V0E1, ATP6V1B2, ATP8A2, ATR, BAIAP2L1, BAK1, BICD1, BMP7, BNIP3, BRSK1, C3, CACNG8, CACTIN, CAPN3, CASP2, CCDC40, CCL19, CCL28, CCNB1, CCNT2, CD274, CD79B, CDC27, CDH23, CDK16, CDKL3, CELF4, CEP85, CHCHD2, CNIH4, COA3, COG7, CTSA, CYP4V2, DLL4, DOCK8, DOK7, EHD3, EOMES, FBXO48, FCHSD1, FFAR4, FOXA1, FOXL2, FOXP3, GJC2, GLRB, GRM5, GSK3B, GSTA3, GSTM2, GUCA2A, H2BC21, HBA2, HLA-F, HMGA2, HMGB2, HOXB7, HSF1, HSPB1, HTR2C, IAPP, ID1, IDE, IFNA17, IGF1, IGFBP2, IL12B, IL22, IL3, INHBA, INPPL1, INSR, IREB2, KALRN, KATNAL2, KDM2B, KMO, KRT1, LACRT, LAMC1, LYN, MAP1A, MAPK11, MARK3, MAVS, MDM2, MGARP, MGST2, MIB1, MMP12, MTMR2, MYB, NCOA1, NDUFB9, NEDD9, NEU2, NFE2L2, NKX3-1, NPR1, NR4A3, NRP1, NRP2, NTF3, NXN, OR52B6, OSTN, P2RY1, PABPC1L, PAX2, PAX3, PAX5, PCGF2, PIK3CD, PKHD1, PKN1, PLA2G5, PLAGL1, PLOD3, POF1B, POFUT3, POR, PPARA, PPAT, PPP1R10, PPP1R12A, PRKCD, PRKCH, PRKCSH, PSAP, PSMA6, PSMA7, PSMB6, PSMB8, PSMD5, PTPRD, RAC1, RACGAP1, RAP1A, RAP2C, RDH14, RNF34, RPL37, RPS15A, RPS27A, RPS9, RRAD, S100A14, SAR1B, SCNN1G, SEMA6A, SERTAD3, SKIL, SLC12A3, SLC25A37, SLC35H1, SLC39A3, SLC8B1, SLC9A2, SLIT2, SLX4, SPOUT1, SPRY4, SREBF2, STAT6, SYAP1, SYNGR1, TAOK2, TAS1R1, TBC1D3, TBXA2R, TDP2, TEK, TEX15, TGFB3, TGIF1, THPO, TLR9, TMOD1, TMSB4X, TNF, TNFRSF14, TNIP2, TNP1, TRIM15, TSEN54, TSPAN6, TYRO3, UBA52, UBASH3B, UBQLN2, VN1R5, WDR1, WDR70, WNT10B, YBX3, ZEB2, ZMIZ1, ZNF8, ZNF804A
Column: bt-30-1-98-supple2.xlsx-GO_BP-Unnamed_620

Genes (207): ACAD9, ACSS2, ADGRB2, ADTRP, AKAP17A, AKAP6, APBB1, APOA1, APOD, APOE, ARHGEF2, ATP6V0C, ATR, BAD, BAG6, BAIAP2L2, BCAS3, BCHE, BID, BIRC3, BLNK, CACNG7, CAMK2A, CAMLG, CASP3, CCL21, CCL3, CCN3, CCRL2, CD81, CDC20, CDC34, CDC42, CEACAM1, CLDN5, CPAP, CPLX4, CPNE1, CRISPLD2, CXCL10, DEPTOR, DOC2B, DYNC1LI1, ENDOV, ERO1A, ERO1B, FAIM, FBXO11, FKBP6, FOXA2, GAL, GNAI1, GOLPH3, GPAM, GPT, GRM4, GSK3A, GSTA4, GSTM2, GUCA2B, H2BC12L, HACD1, HAP1, HBB, HMGA2, HMGB1, HMGB3, HTR3A, ICAM1, ID3, IDH1, IFNA21, IFT25, IFT57, IGFBP3, IL12RB1, IL33R, IL4, INSR, INSRR, IRF1, IRS4, KCMF1, KCNAB2, KLF3, LAMC2, LARP6, LEPROT, LHX2, LRRC7, MAP1B, MAPK9, MECP2, MGST3, MLXIPL, MMP14, MRNIP, MYD88, NAIP, NDUFB11, NEK1, NFE2L1, NKD1, NODAL, NOS2, NPRL3, NRCAM, NRP1, NTRK3, NUF2, OTOG, PAK2, PAX5, PAX6, PDE2A, PDE5A, PEBP1, PGLYRP1, PGLYRP4, PIAS4, PICALM, PICK1, PIK3R1, PIK3R4, PIWIL2, PKMYT1, PKP2, PLA2G7, PLAUR, PLK1, PLOD3, POU4F2, PRKCE, PRKD1, PRL, PSMA7, PSMB7, PSMB9, PTK7, PTPN11, PTPRC, PTPRF, RAC2, RAD51, RANGRF, RAP1B, RELL2, RHOA, RIPK2, RPL23, RPL37A, RPS10, RPS16, RSBN1, RYR1, SEC24D, SERTAD1, SGCB, SH2D1A, SKIC8, SKP1, SLC11A1, SLC12A4, SLC25A12, SLC26A6, SLC39A10, SLC6A18, SLC9A3, SOD1, SOX7, SPG11, SPINK1, SRRT, STK26, SUPT6H, SYAP1, SYNGAP1, TAAR6, TBC1D3H, TEX14, TGFA, TGFBR1, THRA, TIMP1, TMPRSS4, TMSB4X, TNF, TNFRSF12A, TNFRSF1A, TPM1, TRAF2, TRAT1, TRIM15, TRIM21, TYROBP, UBQLN1, UCN, UHRF1, USP2, USP30, WASF1, WNT9A, XAB2, YOD1, ZBTB17, ZC3H12A, ZYX
Column: bt-30-1-98-supple2.xlsx-GO_BP-Unnamed_621

Genes (206): ACOX1, AIDA, ANXA3, AP3D1, APOLD1, AQP8, AR, ARNT2, ASAH1, ATAD3A, ATAD3B, ATP2B4, ATP6V1C1, ATP6V1D, BAD, BMERB1, BMP4, BTK, C1QA, C6orf120, CACNA1H, CALCA, CASP3, CAST, CCK, CCL19, CD248, CD36, CEP290, CHMP1A, CLEC4A, CLSTN2, CRBN, CXCL11, CYP4F2, DDIT4, DISP3, DLG5, DNAJC15, DNAL1, DOC2A, DPH5, DSEL, DYNLL1, EDEM3, ENPP2, EOMES, FADD, FRMD7, FURIN, FZD4, GBA2, GOLGA4, GPR37, GPX1, GRHL1, GSK3B, GSPT1, GSTM1, GSTP1, GZMH, HAP1, HMCN1, HMGCR, HMHB1, HMOX1, HNRNPU, HOXC11, HPGD, HSPA1A, HTR2B, HTR4, IFNB1, IFNE, IFRD1, IGF1R, IGFBP4, IL13, IL4R, IMPACT, INSIG1, IRF2, ITGA6, JCAD, KIF14, KIF26B, KLHL12, KLK14, KMT2D, KMT5B, LHX3, LRP8, MAGEL2, MAP2, MAP2K1, MAP4K4, MCTS1, MCU, MDFIC, MEF2A, MEF2C, MRPL49, MYH2, MYO19, MYOCD, MYOZ2, NDEL1, NEDD9, NEURL1, NFE2L2, NGF, NIPAL4, NLRX1, NME8, NOS3, NPY1R, NRBP2, NRXN3, NTRK2, OGT, OR2AT4, OR5AC2, OTULIN, PAF1, PAX6, PDE8B, PINK1, PITPNA, PLAU, PLEK, PLRG1, PPARD, PRDM11, PRKCI, PRKCZ, PRKD1, PRKN, PRLR, PSEN1, PSMB1, PSMB8, PSMG2, PTCH1, PTPRG, PTPRJ, QSOX1, RALA, RALB, RAN, RAP1GAP, RBM38, RBX1, RNF112, ROCK2, RPL38, RPS11, RPS17, RPSA, RYR2, SAPCD2, SCO1, SDF4, SEMA3G, SEMA7A, SGCD, SLC25A5, SLC34A1, SLC40A1, SLC9A5, SMPD1, SOCS2, SOX4, SPINK2, SPMIP6, STING1, STOX2, SULF2, SUMO1, SUPV3L1, TAX1BP3, TEX11, TGFB1, TGFBR2, THOC1, THRB, TMOD2, TMSB4X, TNF, TNFAIP3, TNFRSF1B, TPR, TRAF3, TREM2, TRIM33, TRPM4, TSPYL5, UBASH3B, UBB, USP2, VAPA, VPS13C, WRAP53, XBP1, ZFP36L1, ZMYND10, ZNF326
Column: bt-30-1-98-supple2.xlsx-GO_BP-Unnamed_622

Genes (198): ACER2, ACVR1, ADTRP, AJUBA, AKR1C3, ALG1, ALG11, ANXA1, APH1B, ATRX, AXIN1, BCHE, BDH2, BICRA, BLM, BLZF1, BOK, BRSK2, CAD, CAMK2B, CASP4, CBL, CCL21, CD36, CD3D, CDK5R1, CDK5RAP1, CDK5RAP3, CFLAR, CHRNA6, CLEC2A, CNOT11, CNOT3, CNOT9, COX19, CPLX3, CROT, CTAGE6, CYB5R4, DBNL, DYNLRB2, DYRK1B, DYSF, EGLN1, F2RL3, FFAR4, FHOD3, FIS1, FOXP3, FZD7, GAL3ST3, GBA3, GOLGB1, GPR37L1, GPX4, GSTM2, GSTP1, GUCY1A2, HCN1, HCRT, HDAC8, HIF1A, HMOX1, HOXA5, HOXD3, HRH1, HSPA1B, HTR5A, HTR6, IGF2, IGFBP5, IL13RA2, IL5, IMPACT, INSR, IRF3, IRGM, ISL1, ITGA2, JPH4, KDM7A, KLF10, KLK12, LARGE1, LCK, LMOD3, LRRC7, MAGED1, MAGT1, MAP4, MAPK1, MEF2C, MEFV, MFHAS1, MFN2, MSH6, MYO1C, NF1, NHERF1, NIN, NKX3-1, NLRP2B, NOP53, NOS1, NOTCH1, NPY2R, NR1H2, NRXN1, NTRK3, NXT1, OR10A2, OR11H1, OSTN, PAX6, PAX7, PDE2A, PDIA3, PHLDB2, PIGR, PITX3, PLA2G6, PLCE1, PLCG1, POGLUT1, PPARA, PPP1R10, PPT1, PRDM11, PRDX2, PREX2, PRKAG3, PRKDC, PSMB10, PSMB2, PSMB9, PSMD7, PTAFR, PTEN, PTPN6, PTPRC, PTPRO, RAB11FIP1, RALB, RARA, RASA1, RETN, RNF17, RNF216, RPL39, RPS12, RPS18, RPUSD3, RYR3, SCARB1, SDCBP, SENP1, SERPINE1, SERPINF2, SHANK3, SHB, SHROOM3, SIX4, SKP2, SLC11A1, SLC18A1, SLC4A2, SNCA, SNX6, SOBP, SPATA22, SRC, STAT3, SUFU, SYCP1, SYTL2, TAF9B, TGFB2, TGFBR3, TIPE2, TLX2, TNF, TNFRSF18, TNFRSF1A, TNP1, TRAF6, TRPV2, TSG101, TUBB2B, TWNK, UBE3A, USP15, VARS1, VTCN1, WNK1, XCL1, XDH, ZDHHC9, ZNF207
Column: bt-30-1-98-supple2.xlsx-GO_BP-Unnamed_623

Genes (199): ABCB11, ADAM19, ALKBH1, ANXA2, APC, APOE, APP, ARHGAP5, ATP5F1E, ATP6V1D, ATRX, BCL11A, BCL2, BMP4, BTG2, BTNL8, C1QBP, C3AR1, CAMK2D, CARD10, CASP1, CASP3, CASP5, CAV3, CCKAR, CD14, CDC27, CH25H, CHPT1, CLEC12B, CNOT4, CNOT7, CSRP3, CTDP1, CX3CL1, CXCL11, CYP7B1, DGKZ, DPH3, DYNC2I1, DYNLRB1, ELP3, ERBIN, EXOSC3, FBXL15, FHOD1, FOXA2, FRMD7, FZD4, FZD8, GDF15, GJA10, GOLGA7, GRB2, GRIN1, GRK4, GSTM3, GTF2H1, HECA, HIP1, HOXA2, HOXA7, HRH2, HSPA14, HTR6, HTT, HYAL1, IFNG, IGF2R, IGFBP6, IL36R, IL6, IRF2BP2, IRF7, ITGA1, ITGA3, KIF15, KLF4, KLHL15, KLHL22, KMO, KRTAP5-5, LACRT, LAMTOR1, LRIT3, LRRC4, MAP6, MAPK3, MCPH1, MED12, MEIS1, MET, MSH2, MYO10, NANOS3, NGF, NOS2, NOTCH2, NQO2, NRL, NTNG2, NUSAP1, PAX9, PCK1, PDX1, PDZD11, PHLDB2, PIDD1, PIK3C2A, PIK3R3, PLIN5, PLK1, PLN, PMEPA1, PML, PNRC2, POLE4, PPARD, PPARG, PRAM1, PRKCZ, PROC, PRPS1, PSMB10, PSMB2, PSMB3, PSMC1, PSMC3, PSMD8, PTEN, PTK2, PTN, PTPN11, PTPRJ, PTPRS, PXYLP1, RAN, RAP1A, RARB, RASD1, RB1, RECQL5, REG4, RGN, ROR1, RPL41, RPS13, RPS19, RSAD2, S100A1, SCARB2, SDF2, SELENOT, SEMA5A, SEMA6A, SERPINB2, SETD7, SFN, SHC1, SLAMF7, SLC12A1, SLC18A2, SLC25A6, SLC27A6, SLC4A10, SLC6A4, SMC3, SMPD3, SNX9, SOD1, SRCIN1, SRI, SRPK1, SYT10, TBC1D8B, TBX21, TCEA1, TDRD1, TEC, TGFB3, THBS1, TIFAB, TMCO1, TMEM225, TNFAIP3, TNFRSF1B, TOP2A, TSG101, TTN, UBE2Z, VAV1, VIM, VIT, WASL, WNT1, XIAP, YY1, ZFP36L2, ZNHIT6
Column: bt-30-1-98-supple2.xlsx-GO_BP-Unnamed_624

Genes (206): ACAD9, ACE2, ACKR3, ACTL6A, AGTRAP, AKR1B15, ALKBH5, ALMS1, ANAPC5, APLP1, APOB, APOH, AR, ARHGEF7, ARID5B, ATP2B2, ATP6AP1, ATP6V0D1, ATP6V1E1, ATP6V1G1, AURKA, BBS7, BCL2L1, BMPR1B, BOC, BRCA2, C1QL4, C5, CALCA, CAMK2G, CARD10, CASP8, CATSPER3, CAV1, CBX8, CCNB2, CCRL2, CD3E, CD40, CDCA8, CDK5R1, CNOT11, CYP4F11, DCAF11, DDX25, DGKE, DMAP1, EPB41L5, EXOSC4, FZD8, FZD9, GCNT3, GPM6B, GRB7, GRIN2B, GRK5, GSK3A, GSTM4, GUCA1A, GZMA, H1-0, HADH, HCN1, HFE, HIP1R, HLTF, HMGB1, HNF4A, HOXA5, HOXA9, HPN, HSP90AB1, HTR7, HVCN1, IDH1, IER5, IFNW1, IFT20, IGFBP1, IL15, IL6R, IQGAP1, IRAK1, ITGA2, ITGA5, JPH1, KRTAP5-2, LDLRAD4, LEFTY2, LINGO1, MAP2K6, MAPK11, MAPT, MASTL, MAVS, MEIS2, MID1, MPIG6B, MSH3, MUC21, NAA20, NAPB, NAPRT, NCK1, NDFIP1, NDRG2, NDUFA13, NGFR, NHLRC3, NKX2-1, NLRX1, NODAL, NOS3, NOTCH3, NPM1, NREP, NTN1, OPHN1, OR4K15, OR6C2, P4HTM, PAK2, PAQR8, PBX1, PCK2, PDE4B, PDE5A, PDPK1, PGM5, PID1, PIGQ, PLA2G6, PLCG1, PLXNA1, PPARA, PPARG, PPP1R9B, PPT1, PRAMEF5, PRL, PROX1, PRPS2, PSMB3, PSMB4, PSMC1, PSMC3IP, PSMC4, PSMD9, PTPRZ1, PTX3, RAB1A, RAP1A, RAP1B, RAP2C, RARG, RIN1, RNF123, ROR2, RPL36A, RPS14, RPS20, RRN3, RWDD1, SCN1A, SEC16B, SHH, SLC12A2, SLC15A3, SLC19A1, SOCS3, SORL1, SOX7, SREK1IP1, SRF, SUFU, TBC1D7, TBX20, TCF3, TEK, TEKT1, THADA, THSD7B, TMOD3, TNFAIP6, TNFRSF1A, TNFSF10, TNIP3, TP53, TP53INP1, TRAF2, TSPO, TST, TUBA4A, TWF1, UBE2Z, USP3, VCP, VSIR, WARS1, WEE2, WNT2, WNT4, XCL1, YEATS4, ZACN, ZBTB7B
Column: bt-30-1-98-supple2.xlsx-GO_BP-Unnamed_625

Genes (199): ACTB, ACTN4, ADAM15, ADIPOR1, ALKBH4, ANLN, ANXA5, ANXA8, APLP2, ARHGAP24, ARHGAP6, ASXL2, ATP1B1, ATP6V1E2, ATXN3, B3GNT7, BAD, BAX, BCAR1, BCL2L12, BPIFA1, BRSK2, C5AR1, CASK, CASP3, CBFA2T2, CCNE2, CD3G, CD40LG, CD63, CDC34, CERS5, CHP2, CNOT4, CNOT7, COL18A1, CPNE1, CPTP, CUL5, CUTC, CX3CL1, CYSTM1, DDIT4, DDRGK1, DGKD, DNAJB12, DSCAML1, EIF2AK2, EIF4H, EVL, FAT4, FEM1C, GALR3, GHRL, GRB10, GRK6, GSDMD, GSK3B, GSTM5, GUCY1A1, GZMB, H1-2, HAS2, HCFC2, HMGA2, HMGB2, HNRNPK, HOXA7, HOXB8, HRAS, HSPD1, ICAM1, ID1, IDH2, IGF1, IGFBP2, IL17A, IL6ST, ING4, IRAK4, ISL1, ITGA3, ITGA6, ITGB1, KLF10, KRTAP4-8, KRTAP5-6, LRRTM3, MACROD1, MAEL, MAP4K2, MAPK1, MARK1, MBTPS1, MCUR1, MED1, MEN1, MS4A3, MSH4, MSTO1, MYDGF, MYOM2, MYOT, NCAPH2, NDUFAF4, NECTIN1, NFATC2, NLRC5, NME5, NOD2, NOS1, NOTCH4, NR4A3, NRDC, NRP1, NTRK1, NUP54, OBSCN, OPHN1, OR6C4, OR8J3, OTX2, PALM, PBX2, PDE3A, PDE4D, PHIP, PIK3CA, PLXNA2, PPFIA1, PPM1A, PRAMEF9, PREX1, PRKAA1, PRKACA, PRLR, PRPSAP1, PSMB4, PSMC2, PSMD10, PSMF1, PTPRB, RAB40AL, RAP1B, RAP2B, RB1, RBM15, RDX, RELN, RGS8, RHOT2, RPL7L1, RPLP0, RPS15, RPS21, RTN4, RTN4RL2, RUVBL1, SCN1B, SEH1L, SEL1L, SEMA5A, SGPL1, SHC3, SLA2, SLAMF8, SLC12A3, SLC22A1, SLC25A6, SLC39A13, SLCO4C1, SLIT2, SLIT3, SPTBN5, SRC, SSTR1, STAR, STK11, STRADB, SULT1A4, TCF7, TFPI, TGFBR1, TLE4, TLR7, TLR9, TNC, TNFRSF1A, TNFRSF1B, TP53BP1, TRAF6, TUBA1A, TWSG1, UGT1A1, UIMC1, VEGFA, WDFY1, WNT3, YWHAH
Column: bt-30-1-98-supple2.xlsx-GO_BP-Unnamed_626

Genes (199): ABCD3, ACR, ADGRB3, ALKBH1, AMIGO1, ANAPC2, ANKFY1, APBA1, APCS, APOA1, APOE, APP, ATAD1, ATP1B2, ATP5F1D, AUP1, AXIN1, BMP7, BMPR2, BRAF, C1RL, CALR, CARTPT, CASP4, CASP9, CAV3, CBR1, CCM2, CCN3, CD247, CHMP4A, CHRNA10, CLINT1, COL20A1, CPNE6, CRACR2B, CRLS1, CRTAM, CTDSP1, CXCL14, CYP26B1, CYP4F2, DPF3, EEF2K, EXOSC9, FBXW5, FRMPD3, FZR1, GOLGA8O, GPR68, GPRASP3, GSK3A, GSN, GSTP1, GZMK, HEMK2, HMGN1, HOXA9, HRH1, HRNR, HSPG2, IAPP, ICOS, IFNA1, IFT20, IGF1, IGFBP5, IL18, IL1B, IL7, IRAK4, IRF1, ISLR2, ITCH, ITGA4, ITGAV, ITGB8, KRTAP1-4, KRTAP5-7, LDB1, LEF1, LEP, LGR5, LPIN2, MACROH2A1, MAGEF1, MAPK10, MAPK3, MATN2, MCCC1, MCU, MEOX2, MKLN1, MKNK2, MLXIPL, MSH5, MT3, MYLK3, NDE1, NEURL1, NFKB1, NIBAN2, NMUR2, NOTCH1, NPLOC4, NR2E1, OR8J2, OR8S1, P2RX7, PAF1, PAFAH1B1, PAK5, PBX3, PDE3B, PECAM1, PHOX2B, PIGM, PIK3CB, PLA2G2E, PLP1, PLXNB1, PNP, PRAMEF10, PRKN, PRM1, PRPSAP2, PSMB5, PSMC3, PSMD11, PSPH, PSTPIP2, PTGFR, PTPRC, RAC2, RARA, RARRES2, RBM26, RBX1, REST, RFWD3, RGN, RHCG, RHOU, RNASE10, ROBO3, ROPN1L, ROR1, RPLP1, RPS15A, RPS23, RPS27A, SAPCD2, SCN2A, SERTAD3, SETD6, SHANK3, SIGIRR, SLC12A4, SLC22A3, SLC28A3, SLC30A10, SLC40A1, SMDT1, SMPD4, SNAP29, SRPX, SSTR2, STC1, STC2, STYX, SUMO3, SYCN, TCF7L2, TET2, TGFB1, THADA, THBS1, TICAM2, TIMP2, TLR8, TMEM100, TMEM204, TMEM38B, TNFRSF1B, TP53, TP73, TREM2, TRH, TWIST1, UBXN6, VPS25, WNT5A, WWOX, YBX3, ZC3H12A, ZFP36, ZNF655, ZNF830, ZPR1
Column: bt-30-1-98-supple2.xlsx-GO_BP-Unnamed_627

Genes (202): ACP4, ACTN3, ACTN4, AIRE, AKT1S1, ALPK1, AP3B1, APOE, APPL2, ARHGEF7, ARTN, ASCL1, ATP5PB, AXIN2, BAK1, BCAR1, BRCC3, C3, CBS, CCDC8, CD4, CENPQ, CEP89, CHAMP1, CLIP1, CLOCK, CNOT7, COX19, COXFA4L3, CPA4, CPLX3, CTPS2, DAP3, DCPS, ECSCR, ENY2, ERAP1, ETAA1, FASLG, FBXW7, FLG2, FOXA1, GHDC, GPS1, GSK3A, GSK3B, GSTP1, GSTT1, GZMM, HAP1, HBZ, HCN1, HOXA11, HOXA3, HRC, HSP90B1, HTR1A, IARS2, ICA1, ID1, IFIT2, IFNA2, IGF1R, IGSF1, IL36G, IL7R, ILF2, INPP5K, IRF2, ITCH, ITGB1, ITGB3, JAG2, JAM3, KCNIP3, KCNK9, KRTAP19-8, KRTAP5-11, LARGE1, LEF1, LGALS1, LMO4, LPAR2, LRRC49, MAD1L1, MCF2, MLH1, MSX1, MTM1, MTMR6, NCKIPSD, NDST1, NEK4, NENF, NFKBIA, NFKBIZ, NKX3-1, NOTCH2, NPPA, NRDC, NSFL1C, NTSR1, OR51E2, OR6S1, ORMDL3, PAQR8, PAX2, PCBP1, PDE4B, PDGFC, PDXP, PEBP1, PEX2, PIAS1, PIEZO2, PIK3CD, PIK3R1, PLA2G3, PLAC8, PLEKHN1, PLXNA1, PLXNA4, PLXNB3, POLR2A, PPARG, PRKAA1, PRM2, PRUNE1, PSEN1, PSMB5, PSMB6, PSMC4, PSTPIP1, PTAFR, PTH, PTK2, PTN, PTPN2, PTPRJ, RAF1, RAPGEF2, RARB, RAX, RBBP7, RBPJ, RETSAT, RND2, RPLP2, RPS16, RPS24, RUBCN, SCN2B, SELENOK, SERTAD1, SGPL1, SIDT2, SIX1, SLC34A1, SLC39A8, SLFN11, SLN, SMARCA2, SMURF1, SOCS1, SSTR3, STIM1, STX17, SUMO2, SUPT5H, TBX20, TCP1, TDRD3, TERF2IP, TGFBR2, THPO, TIMM21, TLR2, TLR7, TMBIM1, TMEM108, TNF, TNFSF11, TNFSF4, TNIP3, TPT1, TRAF4, TRIM27, TRIP11, TRPM4, TSG101, TUBG1, UGT1A1, USP5, VEPH1, VPS35, WASF1, WNT11, WNT7A, YBX1, ZBTB16, ZMIZ1, ZMYND10
Column: bt-30-1-98-supple2.xlsx-GO_BP-Unnamed_628

Genes (204): ACR, ADGRE3, ADIPOR1, ALKBH5, AMBRA1, ANAPC11, ANGPTL6, ANP32E, ANXA2, APAF1, ARRB1, ASCL2, ASPN, ATP1B3, ATP7A, ATXN1L, BABAM2, BMP4, BOLL, BRDT, BTG2, C5, CALR, CASP5, CASP8, CAV1, CCDC39, CCR2, CD276, CD33, CD81, CDH24, CDON, CHST7, CPNE1, CXCL8, CYP4F12, EDEM2, EIF2B4, EIF6, ENY2, ETAA1, F11R, FAR2, FAS, FBP2, FBXL20, FEZ2, FSD1, FURIN, FZD1, GPR143, GPS2, GRB14, GRHL3, GSK3B, GSTZ1, H1-3, HCAR2, HCLS1, HDAC9, HEATR3, HM13, HOXB3, HPCA, HPX, HRG, HSP90B1, HTN1, HTR1B, HYAL2, IFIT3, IFNA4, IFNG, IGF1R, IGFBP7, IHH, IL19, ILK, IRF3, ITPKA, JUNB, KATNAL1, KCNIP2, KRTAP9-1, LAG3, LGALS3, LGMN, LGR4, LYZL1, MAP2K1, MAP3K13, MAPK8, MCUR1, MDM2, METTL3, MOB2, MOS, MSH6, MSL2, MSX2, MTMR7, MTTP, NCK2, NDEL1, NFKBIL1, NOB1, NPPB, NPY5R, NR2E1, NRARP, NSF, P2RY12, PARP6, PCOLCE, PDC, PDE4D, PDGFB, PGAP3, PIK3R1, PIK3R2, PJA1, PLAA, PLXNA2, POLR2B, POMT2, PPARD, PPAT, PPP2R2A, PSMB6, PSMC3IP, PSMC4, PSMC5, PSMD10, PSMD12, PTCH1, PTGS2, PTPN6, PTPRN2, RAB3A, RAC3, RALB, RARG, RARRES2, RBBP8, RBPMS2, REST, RGN, RIMBP3, RNF4, RPS17, RPS2, RPS25, RPS6KA5, RSF1, RTN4, S100A10, SCGB3A1, SCIN, SCN3A, SEMA3B, SERPINE1, SERPINF1, SERTAD1, SHCBP1, SHROOM2, SHROOM4, SIAH3, SIGLEC1, SLC12A9, SLC24A1, SLC25A37, SLPI, SOX4, SPIN2A, STARD13, STC2, STK3, STX4, STXBP6, SUPV3L1, SYT8, TCL1B, TDG, TGM2, TIAM1, TLR8, TMSB4Y, TP53, TRAF1, TRAF6, TTC19, UBE2B, UBR5, VNN1, WASL, WNT7B, WRN, XPO4, ZC3H12A, ZDHHC1, ZDHHC2, ZSWIM5, ZW10
Column: bt-30-1-98-supple2.xlsx-GO_BP-Unnamed_629

Genes (200): ABHD5, ACADVL, ACKR3, ADAMTS12, ANGPT4, APBA2, APP, AQP1, ATP5F1B, ATP6V0D1, AUH, B4GALT6, BCL10, BCOR, BID, BRCA1, BRSK2, BUB3, C2CD5, CAMK2A, CAMK2D, CARD10, CASK, CASP9, CAV2, CCNB1, CCND1, CD36, CD4, CDH22, CDK10, CHFR, CHRNA10, CITED1, CLDN18, CNDP2, COLEC12, CPLANE1, CYP26B1, DAZ3, DIAPH3, DNAAF5, DTNBP1, DUOX1, EIF2B2, FAM20C, FEZ1, FFAR4, FOXO4, FOXP3, FZD4, GLRX5, GPSM2, GRB2, GSR, GTF2H2C, GUCY1A2, H1-4, HABP2, HCRT, HMGN5, HNRNPA2B1, HOXB4, HRAS, HRH2, HTN3, HTR1D, IFNA5, IFNB1, IGF1, IGF2, IL1A, IL1B, IL38, IL9, IMPDH1, IQSEC3, IRF4, IRX3, JAK2, KCNIP1, KCNK5, KIF20B, LAIR1, LATS1, LGALS3BP, LOXL3, MAP2K2, MAPK11, MASP1, MDFIC, MECP2, MFHAS1, MMRN2, MMUT, MRPL22, MRPL57, MTMR4, MUC1, MYOZ2, NECAB2, NEXMIF, NLE1, NLGN4X, NODAL, NOG, NONO, NPR1, NSF, NTF3, NTN1, OAT, OR52P1, PAFAH1B1, PDE2A, PDE8A, PDGFRB, PIN1, PITPNA, PKD1L3, PLAAT4, PLXNB1, POLR2C, POMT2, PPBP, PPFIA4, PPHLN1, PPP3CA, PRKAA2, PRMT6, PSAP, PSMB7, PSMC5, PSMD13, PTEN, PTHLH, PTPRB, PTX3, RAB3B, RANBP2, RAP1A, RAPGEF2, RB1, RECK, RHBDF1, RNASE2, RNF5, RPS18, RPS26, RPS3, SALL4, SCN4A, SCUBE1, SH3GL1, SIX4, SLA2, SLC22A16, SLC28A3, SLC30A5, SLC6A20, SMAD3, SMPD1, SMPD3, SNAP25, SNCA, SNRPA1, SNX8, SPG21, SPOCK3, STAT3, STK4, STXBP3, SUCLA2, TAF1, TBC1D10A, TEP1, THBD, TIMP2, TLR10, TNF, TNFRSF4, TNK1, TPR, TRAF2, TRAF3, TRIM72, TTN, TYMS, VDAC3, VPS37C, WNT2B, WNT3A, XDH, ZCCHC4, ZDHHC22, ZFYVE16, ZGPAT, ZNF804A, ZP4, ZSWIM6
Column: bt-30-1-98-supple2.xlsx-GO_BP-Unnamed_630

Genes (200): ABCC8, AFAP1L2, AGK, ALOXE3, ANGPTL4, AP3D1, APBB1, APOA1, AQP2, ARHGDIA, ATP5MC1, ATP6V1D, ATR, AURKA, AURKB, B4GALT5, BAD, BAP1, BCL11A, BHLHE41, BICRA, BMP7, BNIP3, CABS1, CAMK2D, CAT, CAV1, CD151, CD74, CDC5L, CFHR5, CHMP5, CHRNA9, CPLX4, CTNNBIP1, CXCR2, DAZ2, DLG5, DND1, DPF1, EHD3, EIF2B5, EIF5A2, ESRP2, EVI5, EXOC3L1, FAM20A, FOXP3, FZD7, GGCT, GSS, GUCA1A, H1-5, HAUS3, HCRTR1, HNRNPD, HOXB8, HRG, HTR1E, IDI2, IFNA6, IFNG, IFT20, IGF2, IGFBP1, IGFBP3, IL1B, IL2, IMPDH2, IRF5, IRS2, JAK3, JUN, KLRF1, KRTAP2-3, KYAT1, LHX4, LIMS2, LRRC4C, MAD2L1BP, MAGEA2, MAP2K3, MAP4K4, MAPKAPK2, MDFIC, MEF2A, MMP8, MSC, MSN, MUC13, MVD, MYADM, MYOM2, MZT1, NANOS1, NCAPG2, NCK2, NDFIP1, NIT2, NOS1, NPY1R, NR2C1, NT5E, NTRK1, OAS2, OMG, OR51G2, OTUD7B, PARP14, PAX1, PCDH19, PDE2A, PDE3A, PEG3, PF4, PHF20, PJVK, PLAT, PLXNB3, PNP, PNPT1, PODXL, POLR2D, PPFIA2, PPM1A, PPM1F, PPP2R1A, PRMT1, PRNP, PROK1, PSEN1, PSMC6, PTGDR, PTPRC, PTPRM, PVR, RAB5A, RAB6C, RANGRF, RAP1A, RAP2A, RAPGEF1, RBBP7, RBM15B, RBP4, RD3, RHOG, RNASE3, RNASE7, RND2, RNF146, RNF31, RNLS, ROBO2, RPS19, RPS27, RPS3A, RUNX1, SAC3D1, SCAMP1, SCARF1, SCN4B, SEC13, SENP1, SERPINE1, SFTPD, SHH, SLC17A7, SLC26A6, SLC39A13, SLC39A8, SNCB, SOD1, SOX17, SPOP, STK10, TAF9, THBS1, TIMP3, TNFAIP3, TNFRSF12A, TRAF3, TRAF6, TRAF7, TRIM21, TRIM37, TRPM4, TTC19, TWIST1, TXK, UBQLN1, UBQLN2, UGGT2, VAPB, VIL1, WASF1, WNT9B, ZC3H7A, ZMIZ1, ZNF593
Column: bt-30-1-98-supple2.xlsx-GO_BP-Unnamed_631

Genes (197): ABITRAM, ACOD1, ADAMTS9, ANO3, ANOS1, ANXA6, APBB1, APOL3, APRT, APTX, AQP1, AREG, ARK2C, ARV1, ATP6V1H, B2M, BAX, BCL2, BMPR1A, CACNA2D2, CARD11, CASP1, CASP8, CAV3, CCDC88C, CD74, CDC73, CHD7, CHRNA10, COP1, CPSF1, CRACR2A, CYB5R4, CYP2W1, DLG5, DNAJC15, EIF2S2, EXOC4, EZR, FAM20A, FOXN1, FZD8, GCM2, GMFG, GMPS, GSTA1, GUCA1B, H1-6, HACD1, HAVCR2, HCRTR2, HES1, HNRNPL, HRAS, HTR1A, HTR1F, IDH2, IDO1, IFNA7, IFT57, IGBP1, IGF2R, IGFBP2, IGFBP4, IL13, IL1RN, IL6, IMPACT, ING5, IRF6, IRS4, JARID2, KALRN, KLF4, KLHL1, LAMP1, LARS1, LGALS4, LGR5, LMCD1, MAP2K5, MAP3K7, MAPT, MCFD2, MDC1, MEF2C, MMP9, MRAP, MST1, MUC13, MUC5B, MUL1, MVK, MYBL1, NCOA3, NDEL1, NDST3, NECTIN2, NGLY1, NOS3, NPPA, NPY2R, NTHL1, NTRK2, NUAK2, OMP, OPA1, OR51E2, OR6F1, PAGR1, PAM16, PAX2, PCBP4, PDE2A, PDE4B, PDGFB, PFN1, PIRT, PLA2G2F, PLAUR, PLCG1, PLPP1, PMP22, POLR2E, POU4F1, PPFIA1, PRKCD, PRMT1, PSG1, PSMB8, PSMC6, PSMD1, PSME1, PTGER2, PTPRJ, PTTG1, RAB27A, RAP2B, RARA, RBBP8, RBP1, RHOD, RIF1, ROCK1, RPA4, RPS20, RPS27A, RPS4X, RSPO2, SCARB2, SCN5A, SECISBP2, SEMA4C, SERPINB2, SERPIND1, SHARPIN, SHTN1, SIX4, SLK, SMDT1, SNCA, SNX9, SOD1, SOS1, SSU72, STK11, TAC1, TAF1, TBC1D4, TBC1D5, TBX21, TERF1, TFPT, THBS4, TIFA, TLR3, TMSB10, TNFSF4, TP53, TRAF6, TREM2, TRIB2, TRIM44, TRPV2, UBQLN1, UNC93B1, UPK1B, URI1, UXT, VAMP8, VANGL2, VPS35, VRK3, WNT3A, WRN, ZBTB7B, ZNF703
Column: bt-30-1-98-supple2.xlsx-GO_BP-Unnamed_632

Genes (204): AKIRIN1, ALLC, ANAPC4, ANAPC5, ANTXR1, AQP3, AREG, ARHGAP10, ARPC5L, ATP2B4, ATP5F1E, ATP6V0B, ATP7A, ATRX, ATXN7L3, AURKC, BARHL2, BCL2L12, BIRC2, BMPR2, BOK, BPIFB1, BRSK2, C5AR1, CASP10, CASS4, CCN1, CCNB1, CCND1, CCR2, CD200, CD38, CD81, CDC6, CHAF1B, CHMP4C, CLPP, COL21A1, CPNE5, CRTAM, DDX41, DGKE, DNAJC28, DNER, DRC9, DROSHA, DUS2, EEF2K, ELOC, ESPL1, FKBP11, FUZ, GORAB, GPR173, GPR68, GSTM2, GTF2H2C_2, GUCA2A, GZMB, H1-0, H2AZ1, HCFC1, HES1, HID1, HNRNPU, HOXD3, HRC, HTR2A, HTR2C, HTT, IFNA8, IGF1, IGFBP5, IL10, IL2, IL6ST, INHA, IRF7, JUN, KAT2B, LAMP2, LAMTOR2, LARGE1, LGALS9, LIMS2, LMCD1, LMOD2, LPAR2, MAGOHB, MAP2K6, MEIS1, METTL16, MSX1, MYBL2, MYOM2, NAGA, NFKBID, NPM1, NPY5R, NRAS, NTRK3, OAZ1, OGT, OPA1, OR14K1, OR2A4, OR4P4, OVOL2, P2RY12, PAK2, PAX6, PBRM1, PCBP4, PCK1, PDGFB, PDGFRB, PGA3, PGF, PIAS1, PILRB, PLA2G6, PLCE1, PLPP3, POLK, POLR2F, PPM1D, PPP1R14D, PPT2, PRKCA, PSG2, PSMA1, PSMB9, PSMD1, PSMD2, PSME2, PTCH1, PTCHD3, PTGER4, PTN, PTPRS, PYCARD, PYGB, RAB27B, RAB3D, RARB, RB1, RBP2, RELA, RIPK1, RNF125, ROCK1, RP1, RPS21, RPS28, RPS4Y1, SARAF, SCARA3, SCN7A, SDHAF2, SEMA3E, SEMA5A, SHC1, SHC3, SLC1A1, SLC66A1, SLIT2, SMPD3, SNX1, SNX15, SNX17, SNX4, SORL1, SOX9, STOML2, SYK, SYT10, SYT7, TACR1, TBC1D3B, TEAD2, TERF2, TIAM1, TICAM2, TLR10, TLR4, TNFRSF11B, TNFSF18, TNKS, TP63, TP73, TRAPPC2, TRPC7, TRPS1, TSPO, TSPOAP1, TWIST1, TYROBP, UBXN1, UGGT1, UPK2, USP46, XRCC1, YWHAE, ZC3H8
Column: bt-30-1-98-supple2.xlsx-GO_BP-Unnamed_633

Genes (202): ACACA, ACLY, ADAM15, ADAM17, ADGRB3, AKR1C3, ALDH1A2, AMIGO2, ANGPT1, ANXA2, APC, APOA2, APOH, APP, AQP4, AR, ARHGDIB, ATP13A1, BAG5, BAX, BBS4, BCL2, BCR, BECN1, BIRC2, BIRC6, C1GALT1, C1QBP, CAMK1D, CAMK2B, CAMK4, CASP8, CASP9, CD14, CDC73, CDK16, CDON, CHD8, CILP, COA8, CPNE6, CYP2W1, DNAJA1, DNAJB13, DNAJC6, DNMT3L, DOCK4, DYNC2I1, ELOB, FEZF2, FOXN1, FTO, GOLPH3, GPR55, GRIK2, GRSF1, GSK3B, GSTM4, H1-1, H1-2, H2BC12, HAVCR2, HCN1, HDAC1, HOOK2, HOOK3, HOXA3, HS6ST1, HSF1, HTR2B, IFNG, IHH, IL11, IL2RA, ILK, INHBA, INO80, IP6K2, ITCH, JUNB, KDM5C, KLF4, KNTC1, LBP, LCMT1, LOC102724197, MAP2K7, MKKS, MSX2, MYC, MYLK3, MYO18B, MYO1B, NCAPG2, NCKAP1L, NDRG4, NOG, NOP53, NR1H4, NRAP, NRDC, OAZ2, OAZ3, OLFM2, OPRD1, OR2W3, OR4C15, OTX2, OVOL3, PARP9, PCID2, PDE4B, PDE4D, PDGFD, PDGFRA, PEX14, PGA4, PGK1, PHLDB2, PLCG1, PLXNA1, PNMA3, POLR2G, PPM1B, PRDX6, PRKN, PRRX1, PSEN1, PSENEN, PSG3, PSMB10, PSMB9, PSMD1, PSMD2, PSMD3, PTEN, PTGFR, PYGL, PYGO2, RAB8A, RAC2, RARG, RASSF2, RBL1, RBP3, REN, RESF1, RIOX1, RIPK1, ROR2, RPA1, RPS23, RPS29, RPS5, RSPH1, RSPO4, RUVBL1, SCARA3, SCN8A, SDHAF2, SERPINA5, SH3RF3, SHANK3, SHH, SLC1A3, SLC24A1, SLC30A10, SLC30A5, SMO, SNX2, SP3, SPEM1, SPINK1, SRC, STYXL1, SYCP1, TBC1D17, TBC1D3C, TBXA2R, TENM3, TERT, TIMP1, TMEM67, TNF, TNFRSF4, TNFSF4, TPM1, TRIM72, TTC7A, UBA52, UBA7, UNC5A, UPK3A, USP11, VAPB, WNT4, XRCC5, YWHAG, ZC3HAV1, ZDHHC1, ZDHHC3, ZNF691
Column: bt-30-1-98-supple2.xlsx-GO_BP-Unnamed_634

Genes (201): ACACB, ACADL, ACP4, ADAMTS12, ADTRP, ANGPT4, APOA4, APOD, APOE, APP, AQP5, ARHGAP22, ARHGDIG, ARHGEF2, ATG13, ATP5MC2, ATP6V1H, AXL, BAAT, BIRC3, BIRC6, BMP8A, BOD1, BPIFA1, BTBD7, C21orf91, CACNG7, CAPG, CCL3L3, CCNJ, CCR2, CD19, CD4, CD44, CDH1, CDK1, CEP97, CFAP410, CHAC2, CXCL10, DDI2, DDR2, DRAXIN, DSCAML1, EIF2AK2, EIF2AK4, ELMO1, EMILIN3, EVL, FASLG, FASTKD3, GAL, GBA2, GCNT3, GEMIN8, GRTP1, GSN, GSTP1, GTF2F1, H1-5, HAS3, HCLS1, HDAC2, HERC6, HEXB, HPCA, HPN, HSPA1A, HTR2C, IFNA10, IFNA2, IGFBP7, IL11RA, IL1B, INHBA, ISL1, JUND, KCNAB2, KDM4A, KDM5D, KLHL25, LATS1, LCE6A, LCN2, LIN28A, LOXL3, LRRC4, LZTS2, MAP1S, MET, MSN, MYH9, MYLK2, NCKIPSD, NCOA1, NDUFS6, NRCAM, NSMAF, NTF3, ODC1, OPRK1, OR2T8, OSGIN1, P2RX4, P2RY1, P2RY12, PABPC4, PANX2, PAX2, PCDH8, PDE6A, PER2, PFDN5, PGR, PIGS, PIGW, PINK1, PLA2G6, PLPP1, PLXNA2, POLR2H, PPOX, PPP1R10, PPP1R11, PPP2CA, PRDM6, PRKAA1, PRKAG2, PRKCD, PRTFDC1, PSG4, PSMA2, PSMB10, PSMD2, PSMD3, PSMD4, PTGER4, PTH, PVR, RAB11A, RAN, RBL2, RBP4, REG1A, RGCC, RGS9, RHBDD1, RIOK3, RIPOR2, RPA2, RPS24, RPS6, RRBP1, RTN4, SCN9A, SEMA4C, SEMA4G, SEMA5A, SERTAD1, SHC3, SLC1A4, SLC25A38, SLC40A1, SLC4A10, SMURF1, SNX11, SORL1, SPAG4, SPINK2, SRI, SSH1, TAF7, TBXT, TFRC, TIMP2, TLR2, TMBIM6, TNFSF4, TP73, TPPP3, TRAPPC1, TRIM5, TRIP13, TSC1, TWIST1, UBASH3B, UBB, UCN, UMODL1, UPF1, UQCC2, USH2A, USP9X, VAPA, WNT10A, YPEL3, YWHAE, ZC3H15, ZDHHC8, ZNF568, ZNF593
Column: bt-30-1-98-supple2.xlsx-GO_BP-Unnamed_635

Genes (203): ACOT13, AGAP6, AICDA, ANXA2, APBA1, APCS, APPL2, ARF1, ARHGAP28, ARID1A, ASCL1, ATP2B4, ATP6V1G2, ATP8B1, BACH1, BIRC3, BRINP2, BRSK1, CAPN2, CAPN3, CASP8, CATSPER3, CBFB, CCN1, CCND1, CCNJL, CCR2, CD22, CD47, CHAC1, CLRN1, COPS2, CREG1, CXCL10, CYP39A1, DAZAP2, DBNL, DCDC2, DCP1A, DEGS1, DGKI, DOK2, DONSON, ENPP2, FAM20C, GAB2, GALP, GJC2, GRHL2, GSTZ1, GTF2A2, GTF2F2, GUCA2B, HAUS8, HCFC1, HCLS1, HCRTR1, HEG1, HFE, HRAS, HSPA1A, HSPA1L, HTR4, HYAL1, IFNA13, IFNA7, IFNK, IFT52, IGF1R, IL12A, IL19, IL1RN, IL23A, IL4, INS, INSM1, ITCH, ITGB1BP1, JPH2, JUN, KL, KLF4, LCP1, LHX4, LILRA5, LIMS1, LTBP4, MAGI2, MAP3K7, MBD3L2B, METTL14, MLXIPL, MRAP, MTHFD1, MTM1, MUC16, MYH10, NCK2, NDRG3, NECTIN2, NEU1, NFKBID, NLGN3, NR0B2, NRARP, NRP1, NTF4, NTRK2, OAT, OMD, OPN1LW, OPRL1, OR2T3, OR4A5, P2RX7, PAF1, PAFAH1B1, PARP16, PARVA, PAX5, PDE1B, PDE4D, PDK2, PDPK1, PHEX, PI15, PICALM, PKDCC, PLAA, PLPP3, PLXNB1, POLR2I, PPFIA3, PPOX, PPP1CA, PPP2R3C, PRKACA, PRKAG2, PRKCD, PSG5, PSMC1, PSMD3, PSMD5, PSMD6, PTGS2, RAB3A, RALA, RAP1A, RAPGEF2, RAX, RBPJ, REEP1, RELA, REST, REV1, RPA3, RPS25, RPS7, RSPO3, RTP4, RTP5, RXRA, S100A7, SACK1A, SAR1A, SCN10A, SEC61A1, SEMA5A, SEMA5B, SETD5, SGSH, SHOC2, SLC1A1, SOD2, SPAM1, SPARC, SPHK1, SPINT1, STC1, TAC1, TF, TGFB1, TGFBR1, TIMP3, TLR10, TLR3, TMEM70, TNFRSF11A, TNFRSF4, TOPAZ1, TPD52L1, TRPV4, TSC2, TSPOAP1, TULP4, UBC, UCP2, UFD1, WNK1, XPR1, YWHAH, ZDHHC4, ZNF207
Column: bt-30-1-98-supple2.xlsx-GO_BP-Unnamed_636

Genes (195): ACE2, ACSS2, ACTN2, AGFG1, ANGPTL4, ANXA5, APOB, APP, APRT, AQP6, ARHGEF5, ARK2C, ARTN, ASCL2, ATP6V0A1, BANK1, BCL2, CAB39, CACNA1H, CAPZA1, CASP10, CATIP, CCNF, CD53, CDIP1, CDK1, CENPS, CFLAR, CHST2, CLEC6A, CNOT8, CNTNAP4, CTDP1, CYP2S1, CYRIB, DDX39B, DENND4C, DNALI1, EFCAB7, FAS, FCHSD2, FGF23, FOXL2, FTMT, FZD4, GPRC5B, GRIPAP1, GTF2B, GTF2H1, GUCY1A1, H1-3, H3-4, HAVCR2, HCLS1, HCRT, HGF, HIPK2, HOXA3, HSPA1A, HSPA1B, HSPA2, HTR5A, HTT, HYCC2, IFNA14, IFNG, IFT122, IGF2R, IGSF8, IL12B, IL2, IL36G, IL4R, INPP5D, INSIG2, ISL1, JUNB, KIDINS220, KMO, LEP, LIMA1, MAGI2, MAP10, MOAP1, MTHFR, NEU2, NLRC4, NME5, NOSIP, NR1H2, NRP1, NTN1, NTRK1, NTRK3, ODAM, OGN, OPRD1, OPRM1, OR10R2, OR4A16, OXSR1, PAX6, PCDH20, PCYOX1, PDE4D, PDE6C, PDGFB, PDK3, PDXK, PHB1, PIGM, PIH1D1, PIK3R3, PLXNB3, POGLUT1, POLR2J, PRAM1, PREX1, PRKCG, PRMT1, PSG6, PSMC1, PSMD4, PSMD7, PTK2, PTPN9, RAP1A, RCBTB1, RDH5, REN, RET, RHOF, RIMS2, RNASEH2B, RNF130, RPS26, RPS3, RPS8, S100A8, SART1, SCGB1A1, SCNN1A, SDAD1, SDHAF3, SEMA6D, SERPINE1, SERPINE2, SFTPA2, SGTA, SHARPIN, SIGLEC16, SLAMF8, SLC1A3, SLC22A17, SLC2A4, SLC2A8, SLC39A10, SLC3A2, SLIT2, SOCS1, SOS1, SPIRE2, SPP2, SPTBN4, SRC, SSH1, STIM1, SYNGAP1, SYT12, TAF4B, TAL1, TFAP2B, TIMM22, TIMP4, TK1, TLR4, TP63, TRAF2, TRIM37, TRIM62, TSG101, TSPO, TUBB2B, TXK, TXN, UBA1, USP47, USP9Y, VAPB, VDAC1, ZC3H8, ZFHX3, ZIC1, ZMIZ1, ZNF568
Column: bt-30-1-98-supple2.xlsx-GO_BP-Unnamed_637

Genes (196): ACKR4, ADAMTS12, AGFG2, AGRN, ALMS1, ANGPTL4, ANXA6, AP3B1, ATL2, ATP1A1, ATP6AP1, ATXN2, AXIN1, BAAT, BAD, BAK1, BMP4, CACTIN, CAPZA2, CAPZA3, CARS2, CATSPER4, CAV1, CD28, CD58, CDC5L, CDK13, CDKL2, CFLAR, CHCHD2, CHMP7, CLIP1, COA8, CSGALNACT1, DGKD, DNAJA3, DOC2B, EGFL7, ENPP3, ENY2, EZR, FASLG, FBXW7, FZD7, GALR2, GHRL, GRIN1, GTF2H1, GTF2H2, GUCY1B1, H1-4, H4C9, HCLS1, HCRTR1, HDAC1, HDAC10, HES1, HES4, HGFAC, HPCA, HSPA1B, HSPA8, HTR6, ICAM1, IFNA16, IGF1, IGFBP3, IL12RB1, IL1A, IL6, INS, IRF1, IRS2, ITGA1, ITM2B, JUND, KLF11, KMO, LAMTOR1, LFNG, LHX2, LMO7, LRRTM1, MAP4K4, MAPK1, MAS1, MBD4, MCPH1, MED1, MIB1, MYBPC1, MYC, MYOG, NAT10, NOP53, NTRK2, OAZ1, OLA1, OPHN1, OPRK1, OR2T29, OR4A15, PAK1, PARD6A, PARD6G, PDE5A, PDK4, PDZK1, PGAP3, PHF2, PIK3C2A, PLXNA4, PMP22, POLR2K, PPP1CB, PRKACB, PRKCG, PROZ, PRPF39, PSG7, PSMA3, PSMC2, PSMD5, PSMD8, PTH1R, PTN, RAB6A, RABEP2, RARA, RASAL3, RBPJ, REG1A, RELN, REST, RFC2, RGPD4, RHCG, RHO, RHOBTB1, RNF4, ROBO4, RPS27, RPS9, S100A9, SCNN1B, SEC61A2, SEH1L, SELENON, SELENOS, SEMA5B, SERPING1, SFXN1, SIX6, SLA2, SLC12A5, SLC1A4, SLC25A37, SLC27A1, SLC4A1, SLC52A1, SLCO4C1, SNX12, SOCS2, SOX4, SPINK1, SPOCK1, TAC1, TAOK2, TARBP2, TFR2, TIGAR, TMEM255A, TMF1, TNP1, TRAF6, TRIAP1, TRIM46, TRIP4, TRPM1, TXK, TYK2, TYROBP, UBA52, UBA7, UBE2J1, UBL5, UBQLN1, ULK2, USP17L3, VAMP7, VDR, VEGFC, XIAP, ZEB2, ZFAT, ZIC2
Column: bt-30-1-98-supple2.xlsx-GO_BP-Unnamed_638

Paper: PMC8724844 (part 112 of 138)
